Paper: PMC8873787 (part 1 of 2)
Gene lists read by software from the paper's tables and supplementary files (Rummagene). Names were converted to human gene symbols, whatever the organism studied; row order is not kept.

Column: Table2.XLSX-Additional_File_Table_S2_50_Hal-Unnamed_1
Caption: Click here for additional data file
Genes (200): KLF6 TNFAIP2 RHOB KDM6B BCL6 EHD1 YRDC SNN SLC16A6 DUSP4 REL BCL2A1 ATP2B1 SMAD3 MAP2K3 PLPP3 EGR3 IER5 MXD1 EGR2 TNC LIF NFKBIA CD69 SLC2A6 CCL5 GEM DENND5A IFIT2 PLAU KLF10 IRS2 NR4A3 NAMPT PLAUR SGK1 PLEK FOSL1 IL6 KYNU LITAF PANX1 F2RL1 MARCKS TANK TNFAIP6 NR4A2 BIRC2 ICOSLG BTG2 NFE2L2 CXCL6 IRF1 NFIL3 GCH1 FUT4 PHLDA2 SQSTM1 ID2 FJX1 ABCA1 ZBTB10 PTGS2 RELA CXCL2 BCL3 TSC22D1 CFLAR JUN PHLDA1 TGIF1 DNAJB4 RELB SIK1 DUSP1 IL18 IL6ST ETS2 DUSP5 TNFAIP8 TAP1 LAMB3 MAFF CCND1 IFIH1 PTPRE RIGI CEBPB HBEGF EDN1 LDLR PTX3 TNFAIP3 TUBB2A BIRC3 IER2 PDLIM5 IFNGR2 CXCL3 GADD45A CXCL1 JUNB CCL20 IL12B CCRL2 VEGFA PFKFB3 KLF2 KLF9 DUSP2 CD83 CCL4 MYC IL1B RIPK2 SOD2 TRIP10 MCL1 TRIB1 SPHK1 CSF1 CSF2 TNF NR4A1 NFAT5 CCN1 F3 IL23A CEBPD GADD45B STAT5A CCL2 G0S2 IL7R SPSB1 SDC4 BTG1 CD80 IL15RA TNFSF9 CXCL11 CDKN1A INHBA B4GALT1 TNFRSF9 NFKB2 GFPT2 B4GALT5 NFKBIE ACKR3 CXCL10 BMP2 FOSB MAP3K8 HES1 AREG PLK2 TRAF1 TIPARP RCAN1 NFKB1 JAG1 TLR2 ATF3 FOSL2 SOCS3 BHLHE40 SERPINE1 ICAM1 SERPINB8 CD44 GPR183 PMEPA1 KLF4 IL1A MSC PER1 TNIP1 FOS DRAM1 BTG3 NINJ1 OLR1 CCNL1 SAT1 PPP1R15A ZC3H12A EGR1 PNRC1 EIF1 ZFP36 PTGER4 PDE4B SLC2A3 EFNA1 RNF19B IER3 TNIP2 CLCF1 SERPINB2

Column: Table2.XLSX-Additional_File_Table_S2_50_Hal-Unnamed_2
Caption: Click here for additional data file
Genes (200): TPBG PDK3 PGK1 TGM2 STC1 KDELR3 INHA ENO2 P4HA2 NOCT CCN5 NDRG1 PFKL PPFIA4 BHLHE40 PGF GAPDH IDS EDN2 AMPD3 F3 GLRX PNRC1 CXCR4 IER3 GAPDHS HK2 BRS3 ATP7A CDKN1B IGFBP3 NDST2 KLF7 TKTL1 PHKG1 GCK XPNPEP1 DDIT4 LDHC BGN DCN MT2A PYGM HOXB9 CAV1 SIAH2 CDKN1C MIF CITED2 ANXA2 PDGFB NR3C1 PPARGC1A LDHA HEXA S100A4 ACKR3 HSPA5 SLC25A1 PRDX5 CDKN1A SELENBP1 ETS1 HACL2 PKP1 PRKCA TGFBI AK4 CHST3 PLIN2 GALK1 LXN MXI1 PLAUR TGFB3 SDC2 KIF5A ATF3 EGFR EXT1 SDC3 DTNA IL6 NFIL3 CHST2 ANKZF1 ALDOC BTG1 P4HA1 MYH9 STC2 PCK1 FAM162A BNIP3L RBPJ SLC2A5 ADORA2B FOSL2 WSB1 VLDLR FOS HMOX1 HS3ST1 GPC3 NCAN PFKFB3 TPI1 VEGFA GCNT2 HK1 EFNA1 CA12 GYS1 HDLBP SLC2A1 CASP6 RRAGD MAP3K1 JMJD6 UGP2 GAA IRS2 SLC37A4 SLC2A3 GPC4 BCL2 TIPARP HAS1 CCNG2 PPP1R15A PGM1 LALBA CCN1 PGAM2 PPP1R3C SERPINE1 DUSP1 GPC1 ANGPTL4 GPI PDK1 EFNA3 PFKP NEDD4L SULT2B1 PAM TES NDST1 DDIT3 RORA CAVIN3 CP ENO1 ALDOB GRHPR GBE1 TPD52 ALDOA B3GALT6 MT1E KDM3A STBD1 SLC6A6 SAP30 NAGK VHL PIM1 ENO3 AKAP12 CSRP2 SRPX CCN2 TMEM45A COL5A1 ERO1A DPYSL4 JUN PGM2 BCAN ZFP36 ADM ISG20 KLHL24 PLAC8 B4GALNT2 CAVIN1 SDC4 MAFF PKLR FOXO3 ERRFI1 TNFAIP3 LOX FBP1 LARGE1 SCARB1 IGFBP1 ZNF292 KLF6 TPST2

Column: Table2.XLSX-Additional_File_Table_S2_50_Hal-Unnamed_3
Caption: Click here for additional data file
Genes (74): GUSB SC5D ALDOC ECH1 NSDHL STARD4 HMGCR ETHE1 FDFT1 AVPR1A CYP51A1 CTNNB1 DHCR7 FDPS ACSS2 ACTG1 GNAI1 FADS2 SCD CXCL16 NIBAN1 IDI1 SEMA3B ATF3 TMEM97 ABCA2 NFIL3 TM7SF2 EBP LPL PLSCR1 PCYT2 LGALS3 TP53INP1 JAG1 MVD ACAT2 ADH4 ALCAM MVK CHKA SQLE LSS LGMN S100A11 PLAUR MAL2 ANXA13 SREBF2 GSTM2 ERRFI1 PDK3 PNRC1 TNFRSF12A STX5 CPEB2 LDLR FASN ATF5 TRIB3 PMVK FBXO6 CLU PPARG CBS ATXN2 HMGCS1 HSD17B7 FABP5 CD9 ANXA5 ANTXR2 GLDC GPX8

Column: Table2.XLSX-Additional_File_Table_S2_50_Hal-Unnamed_4
Caption: Click here for additional data file
Genes (199): PRC1 CD2AP WASF2 BRCA2 PLK1 ALMS1 LMNB1 ANLN CDK5RAP2 TSC1 BCR BUB1 CNTROB NCK1 SEPTIN9 ABR NDC80 CEP72 SHROOM2 SMC1A PAFAH1B1 RAPGEF6 DLG1 RABGAP1 AKAP13 CDC42EP4 CCNB2 ARFGEF1 LRPPRC PREX1 CKAP5 KIF3C CDK1 AURKA SPTAN1 NOTCH2 ARHGDIA MYO9B CEP57 ARHGAP4 ARHGEF11 CSNK1D RHOF APC TUBGCP2 STAU1 WASF1 CEP131 FGD6 FLNA DOCK2 SPTBN1 RHOT2 ROCK1 FGD4 TUBA4A CENPE GEMIN4 KLC1 PALLD LLGL1 CDC42 PLEKHG2 ECT2 DOCK4 ALS2 ARHGEF7 CDC42EP2 ARF6 SSH2 MARCKS ESPL1 EPB41L2 PCGF5 RACGAP1 ARHGAP10 MARK4 PIF1 ARHGEF2 ARHGAP29 TAOK2 INCENP ARHGAP27 BCAR1 MAPRE1 TRIO SORBS2 KATNB1 FARP1 EZR MYH9 CCDC88A SAC3D1 FSCN1 NEDD9 KIF3B BIRC5 PCNT NUSAP1 SMC3 ARAP3 CLIP1 KIF23 SHROOM1 PXN CPAP KIFAP3 KNTC1 VCL ARHGEF3 KIF5B NIN KIF22 SMC4 BCL2L11 PPP4R2 TLK1 CDC42BPA SASS6 LATS1 NCK2 RAPGEF5 RFC1 TBCD YWHAE KIF2C NF1 ARL8A SOS1 DYNLL2 HDAC6 CYTH2 TTK FBXO5 CEP250 CLIP2 TUBGCP3 ATG4B ABL1 SUN2 CLASP1 NET1 ACTN4 WASL ARHGAP5 TUBD1 PKD2 MID1IP1 MAP1S KPTN KATNA1 RASA1 CDC27 FLNB ITSN1 DLGAP5 RANBP9 CENPF BIN1 TIAM1 OPHN1 ARHGEF12 TPX2 RAB3GAP1 CTTN MAP3K11 UXT ABI1 PDLIM5 CDC42EP1 MID1 DYNC1H1 KIF4A CNTRL RICTOR MYH10 TUBGCP6 PCM1 TUBGCP5 EPB41 KIF15 KIF1B GSN ARFIP2 NEK2 KIF20B SYNPO CEP192 RASAL2 KIF11 RASA2 MYO1E STK38L DST NUMA1 HOOK3 TOP2A RALBP1 CAPZB

Column: Table2.XLSX-Additional_File_Table_S2_50_Hal-Unnamed_5
Caption: Click here for additional data file
Genes (42): DLL1 CUL1 WNT1 HDAC11 DVL2 AXIN1 NOTCH4 CCND2 NCOR2 MAML1 HEY2 AXIN2 TCF7 CSNK1E TP53 LEF1 HEY1 KAT2A NCSTN CTNNB1 PPARD FZD8 PTCH1 HDAC5 FRAT1 WNT6 HDAC2 JAG2 FZD1 JAG1 PSEN2 RBPJ SKP2 MYC ADAM17 WNT5B NUMB GNAI1 DKK1 NKD1 DKK4 NOTCH1

Column: Table2.XLSX-Additional_File_Table_S2_50_Hal-Unnamed_6
Caption: Click here for additional data file
Genes (54): SMURF2 TGIF1 MAP3K7 NOG SMAD1 FKBP1A SMAD7 LEFTY2 SERPINE1 CDKN1C RAB31 LTBP2 PPP1R15A BMP2 BCAR3 ACVR1 SMAD6 FNTA HIPK2 CTNNB1 XIAP SPTBN1 ARID4B SMURF1 SMAD3 APC KLF10 TGFBR1 ID2 CDK9 ID3 RHOA WWTR1 ENG TGFB1 PPM1A ID1 CDH1 TJP1 HDAC1 JUNB PMEPA1 NCOR2 BMPR1A PPP1CA TRIM33 SKIL FURIN UBE2D3 SLC20A1 BMPR2 THBS1 SKI IFNGR2

Column: Table2.XLSX-Additional_File_Table_S2_50_Hal-Unnamed_7
Caption: Click here for additional data file
Genes (87): TNFRSF1A PLA2G2A CXCL13 IL1R2 TGFB1 ACVR1B ITGB3 CD44 CCR1 PDGFC CCL7 TLR2 IL17RA IL7 CD9 TNFRSF12A CD14 REG1A IFNGR2 DNTT IL12RB1 STAT1 HMOX1 OSMR CSF2 LTB IL3RA CD36 IL6ST IFNGR1 TNFRSF1B IL15RA PTPN2 SOCS1 MAP3K8 EBI3 ITGA4 CSF2RA IL17RB IL1B FAS PTPN1 INHBE PIK3R5 TYK2 CSF3R BAK1 IL4R IL13RA1 LEPR IL2RA IL18R1 TNFRSF21 IL10RB CXCL11 STAM2 STAT2 IRF1 PF4 CSF2RB CRLF2 STAT3 JUN MYD88 CXCL10 SOCS3 PTPN11 IL1R1 IL2RG IL9R LTBR IL6 CSF1 HAX1 IRF9 CD38 CNTFR CXCL9 CXCL3 IFNAR1 TNF CXCL1 ACVRL1 PIM1 CBL GRB2 A2M

Column: Table2.XLSX-Additional_File_Table_S2_50_Hal-Unnamed_8
Caption: Click here for additional data file
Genes (150): ITPA POLL GPX4 NELFB CMPK2 COX17 RRM2B USP11 POLR2C RAD51 GTF2F1 BOLA2 ERCC8 PDE6G ERCC3 POLR2F FEN1 TK2 SUPT4H1 NELFE GTF2H3 IMPDH2 CDA POLR2K XPC NCBP2 REV3L TMED2 SAC3D1 TAF10 RBX1 POLR2I EIF1B POLR1H VPS37D POLA1 POLB SMAD5 RFC3 AAAS SF3A3 TSG101 MRPL40 SURF1 DCTN4 RNMT DDB1 SNAPC4 ZWINT TAF13 POLH POM121 POLR1C POLD1 UMPS EDF1 RFC4 ELOA HPRT1 LIG1 NT5C BCAP31 RAD52 RAE1 POLR1D SUPT5H ADRM1 POLR2J VPS37B STX3 SEC61A1 ERCC4 RFC5 AK3 POLD3 PCNA ERCC5 POLR3GL AGO4 GTF3C5 ARL6IP1 DUT ERCC2 MPG BRF2 SSRP1 TARBP2 BCAM RALA POLR3C GTF2B GMPR2 RFC2 SRSF6 GUK1 ELL TP53 NPR2 MPC2 POLR2H NFX1 TAF1C ERCC1 AK1 POLA2 HCLS1 GTF2H5 PRIM1 ZNF707 SDCBP NUDT9 GTF2H1 NUDT21 CANT1 DGCR8 NME4 POLD4 NME1 PNP CLP1 POLR2E ADCY6 GTF2A2 CETN2 DDB2 GSDME UPF3B APRT POLE4 TAF12 ADA CCNO DGUOK RPA2 PDE4B VPS28 POLR2G ALYREF POLR2D POLR2A SNAPC5 TAF6 NELFCD TAF9 RPA3 NT5C3A NME3 CSTF3 TYMS DAD1

Column: Table2.XLSX-Additional_File_Table_S2_50_Hal-Unnamed_9
Caption: Click here for additional data file
Genes (199): UBE2C CUL4A CKS2 NUSAP1 YTHDC1 RASAL2 STMN1 TRAIP CDC25A CUL1 KPNA2 DKC1 SLC12A2 TPX2 PAFAH1B1 KIF23 CKS1B CUL3 BUB1 UCK2 STIL TTK TOP1 PBK HMGB3 CUL5 E2F4 HUS1 SMARCC1 CASP8AP2 ATRX KIF22 KATNA1 JPT1 GSPT1 STAG1 BRCA2 NUCLEOLIN KIF2C ODC1 PML MNAT1 LBR TRA2B TENT4A BCL3 SMC1A KIF15 FBXO5 RPA2 RAD23B G3BP1 MEIS2 CCNF RAD21 RBL1 HIF1A SLC38A1 NASP TFDP1 SMC4 SRSF1 FOXN3 SRSF2 EZH2 SAP30 ORC5 CDK4 FANCC SMAD3 PRC1 EFNA5 PURA CCND1 LIG3 CDC6 TNPO2 MKI67 CDKN1B CDK1 KPNB1 MCM6 MARCKS KMT5A CTCF ATF5 DMD PLK4 NOTCH2 CHMP1A H2AZ1 TOP2A TLE3 NUMA1 NSD2 ARID4A EGF ESPL1 DDX39A AURKA DR1 WRN RACGAP1 HNRNPU H2BC12 HSPA8 CENPF MCM2 NUP50 CENPA NOLC1 BIRC5 RAD54L SFPQ CDC7 MCM5 KNL1 PTTG1 MCM3 SNRPD1 MYBL2 ILF3 HMGA1 POLA2 NDC80 XPO1 RPS6KA5 AURKB KIF20B KIF5B NUP98 PDS5B HNRNPD MT2A MAP3K20 CDKN2C MYC BUB3 NEK2 PLK1 ABL1 CDC25B CDKN3 DBF4 E2F1 TMPO DTYMK EWSR1 MEIS1 RBM14 ORC6 TACC3 INCENP KIF11 UBE2S HOXC10 CCNA2 CBX1 KIF4A POLE UPF1 PRIM2 MAD2L1 HMGN2 HMMR CHAF1A H2AX SRSF10 E2F2 CENPE TGFB1 SS18 CHEK1 PRP4K E2F3 POLQ MTF2 CDC45 AMD1 CDC27 PRMT5 SYNCRIP EXO1 SLC7A5 GINS2 HIRA CCNT1 ODF2 BARD1 SMC2 SLC7A1 CDC20 SUV39H1 TROAP CCNB2 SQLE LMNB1 H2AZ2 MAPK14

Column: Table2.XLSX-Additional_File_Table_S2_50_Hal-Unnamed_10
Caption: Click here for additional data file
Genes (161): CDK2 LUM IL6 CDC25B ISG20 BID FDXR HSPB1 PPP2R5B ERBB3 BCL2L1 PLCB2 IFNGR1 SLC20A1 DPYD MMP2 APP ANXA1 FEZ1 TOP2A SC5D IL18 PPP3R1 SOD1 BMP2 LMNA CAV1 PTK2 NEDD9 CASP7 RELA PRF1 BCAP31 FASLG BCL2L2 CREBBP CTH HGF ERBB2 PLAT DNAJC3 IGF2R DNM1L BTG3 CDKN1B DIABLO CASP9 BCL10 SMAD7 PSEN2 PPT1 CD38 IL1B BIK H1-0 KRT18 PEA15 DAP3 TAP1 BIRC3 WEE1 ENO2 GPX3 CD69 BGN TIMP2 ATF3 BRCA1 ANKH XIAP BCL2L10 GSTM1 GSN MCL1 PSEN1 BTG2 PLPPR4 CCNA1 MADD EGR3 PAK1 NEFH TXNIP CASP2 AVPR1A IL1A BCL2L11 SQSTM1 RHOB EBP CASP1 F2R CASP6 RNASEL IGFBP6 CASP4 DFFA BAX ETF1 FAS GSR PDGFRB SAT1 GADD45B CD14 RARA CD44 LGALS3 HMGB2 MGMT CASP8 CLU GCH1 TGFBR3 IFNB1 TIMP1 RHOT2 IRF1 CTNNB1 HMOX1 GPX1 BNIP3L TNF GPX4 IER3 CD2 GNA15 TGFB2 PMAIP1 CCND1 DCN RETSAT DDIT3 VDAC2 TNFRSF12A SPTAN1 AIFM3 CDKN1A IFITM3 BMF CYLD ROCK1 JUN TNFSF10 EMP1 TIMP3 F2 SATB1 LEF1 TSPO DNAJA1 CFLAR ADD1 CCND2 GUCY2D SOD2 DAP CASP3 PDCD4 GADD45A EREG

Column: Table2.XLSX-Additional_File_Table_S2_50_Hal-Unnamed_11
Caption: Click here for additional data file
Genes (32): FZD5 RBX1 ST3GAL6 LFNG ARRB1 FBXW11 SKP1 HEYL SAP30 KAT2A TCF7L2 PRKCA DTX2 HES1 CUL1 DTX1 PPARD MAML2 FZD1 WNT5A APH1A DTX4 WNT2 PSEN2 JAG1 FZD7 NOTCH1 NOTCH3 NOTCH2 PSENEN CCND1 DLL1

Column: Table2.XLSX-Additional_File_Table_S2_50_Hal-Unnamed_12
Caption: Click here for additional data file
Genes (200): ATP5PO SAMM50 LIPE SUCLG1 IDH3G ENPP2 RAB34 MGLL DRAM2 COQ9 CHCHD10 RNF11 JAGN1 PTGER3 DLD HSPB8 RETSAT SULT1A1 DECR1 GADD45A ACADS GPX3 FZD4 IMMT TKT ACOX1 RIOK3 SLC27A1 AK2 DHRS7B SOD1 COX8A MTCH2 YWHAG BAZ2A ACAA2 PGM1 ADIG MIGA2 ALDH2 PHYH CYP4B1 UQCRQ MDH2 CYC1 CCNG2 ECH1 IDH3A STOM CMBL SPARCL1 ARAF REEP6 TALDO1 NKIRAS1 SLC25A1 FAH NMT1 CMPK1 UCK1 UQCR10 SLC1A5 FABP4 SOWAHC ITIH5 CAVIN1 ITGA7 SLC66A3 CS PFKFB3 GPAM SLC19A1 PLIN2 TANK SLC25A10 DGAT1 MCCC1 NABP1 EPHX2 RREB1 ACO2 APLP2 ESRRA RTN3 BCL6 CPT2 ELOVL6 HIBCH SCARB1 ESYT1 SDHC GPAT4 COL4A1 UQCR11 CHUK MRAP APOE COX7B ADCY6 DHCR7 ORM1 ATL2 CAVIN2 GPD2 SDHB PTCD3 SQOR CD36 PPM1B BCL2L13 CDKN2C AGPAT3 PRDX3 UBC LPL ETFB DDT GHITM COX6A1 CIDEA SSPN PEX14 BCKDHA PPARG ALDOA COQ3 IFNGR1 GBE1 LTC4S TST ABCA1 MTARC2 LIFR DNAJB9 SORBS1 G3BP2 GRPEL1 QDPR RETN ECHS1 LAMA4 NDUFA5 C3 CD302 AIFM1 CRAT CD151 ACADM ABCB8 SNCG NDUFS3 HADH ME1 UCP2 UQCRC1 ATP1B3 MRPL15 IDH1 LPCAT3 MYLK POR DLAT PDCD4 GPHN PEMT PHLDB1 TOB1 PREB PFKL NDUFB7 PPP1R15B NDUFAB1 ADIPOR2 ANGPT1 ACADL COL15A1 REEP5 SLC5A6 CAT PIM3 VEGFB DHRS7 MAP4K3 STAT5A COQ5 GPX4 LEP DNAJC15 SCP2 ACLY ANGPTL4 ADIPOQ RMDN3 MGST3 ITSN1 UBQLN1 ARL4A ELMOD3 DBT OMD

Column: Table2.XLSX-Additional_File_Table_S2_50_Hal-Unnamed_13
Caption: Click here for additional data file
Genes (200): IL17RB SFN CANT1 MICB GREB1 IGF1R SYT12 TIPARP P2RY2 RBBP8 AFF1 SYNGR1 HSPB8 FKBP5 MUC1 FOS ANXA9 NADSYN1 KRT13 RASGRP1 TPD52L1 WWC1 RAB31 SIAH2 EGR3 TUBB2B FOXC1 CALCR ZNF185 BCL11B BHLHE40 NXT1 KRT8 XBP1 ABLIM1 IGFBP4 PLAAT3 PEX11A CCN5 AKAP1 PAPSS2 DHRS3 CA12 BCL2 SLC7A5 MSMB FCMR REEP1 CLIC3 SOX3 TFAP2C GLA ADCY1 SLC22A5 CLDN7 ABAT ESRP2 KLF10 MYBBP1A DEPTOR MINDY1 FHL2 OLFML3 SNX24 TMEM164 CXCL12 SLC26A2 KCNK15 B4GALT1 SULT2B1 PGR CBFA2T3 KCNK5 RPS6KA2 ASB13 AMFR ELOVL5 KRT19 TBC1D30 ITPK1 MAPT TOB1 KRT18 SH3BP5 CYP26B1 MYBL1 WFS1 NBL1 RAPGEFL1 INHBB JAK2 ARL3 ABHD2 TFF1 EEIG1 KAZN SLC27A2 SLC2A1 RHOD MAST4 PDLIM3 HES1 BAG1 MYOF RRP12 SEC14L2 TGIF2 MPPED2 KRT15 SYBU SLC24A3 MREG PODXL MYB SLC37A1 DHCR7 THSD4 AR ENDOD1 ISG20L2 GFRA1 RET MYC CCND1 LRIG1 SLC39A6 BLVRB CELSR2 STC2 SLC16A1 KDM4B INPP5F ADCY9 MED24 SLC1A4 ALDH3B1 MLPH SVIL ABCA3 NPY1R DLC1 OLFM1 RAB17 SCNN1A FRK RHOBTB3 DHRS2 ADD3 CISH NCOR2 ELF1 SLC7A2 OPN3 TGM2 TIAM1 GAB2 FASN RARA SLC1A1 PTGES DYNLT3 NHERF1 KLK10 SCARB1 PMAIP1 SLC19A2 TSKU NAV2 OVOL2 UGCG FKBP4 TMPRSS3 IL6ST NRIP1 AREG CELSR1 PDZK1 MED13L AQP3 CALB2 HR KLF4 ELOVL2 FLNB UNC119 CD44 CHPT1 ELF3 PPIF TFF3 SEMA3B FARP1 LAD1 FDFT1 GJA1 PRSS23 RETREG1 TJP3 TPBG TTC39A

Column: Table2.XLSX-Additional_File_Table_S2_50_Hal-Unnamed_14
Caption: Click here for additional data file
Genes (200): LTF TST NMU HPRT1 RAPGEFL1 RNASEH2A FKBP5 CDC6 FOS CD9 RAB31 ACOX2 TPBG RABEP1 PTPN6 TH TFPI2 SLC1A4 TFAP2C CCN5 IDH2 TJP3 MYB ISG20 SLC29A1 CXCL12 CXCL14 HSPA4L PTGER3 EMP2 FABP5 OVOL2 SCUBE2 HSPB8 SEMA3B JAK2 PAPSS2 NBL1 SLC16A1 SCNN1A AMFR GLA PDCD4 AFF1 PGR FLNB GJB3 SERPINA1 TRIM29 MEST ELOVL5 TNNC1 NXT1 SFN UGDH WFS1 SERPINA5 SULT2B1 ID2 FKBP4 SLC2A8 IMPA2 NCOR2 PLK4 TMPRSS3 DHRS2 FARP1 CLIC3 EEIG1 ALDH3A2 CCNA1 CHST8 FGFR3 TSPAN13 CDH1 SLC27A2 ALDH3B1 BATF EGR3 GFUS SOX3 BTG3 ATP2B4 LLGL2 GAL PLAAT3 MICB OPN3 KRT13 PLXNB1 NHERF1 KRT19 RPS6KA2 FRK COX6C SNX10 ETFB DUSP2 BLVRB SORD FOXC1 IGFBP4 CISH TFF3 ADD3 CAV1 CYP26B1 ABHD2 PPIF SERPINA3 CHPT1 TOB1 CA2 TIAM1 PDZK1 KLK11 UNC13B ABCA3 SLC26A2 GPER1 XRCC3 DNAJC1 PTGES PERP GALE PCP4 LAMC2 CA12 BCL2 TPD52L1 JAK1 CYP4F11 CALCR SGK1 ARL3 IGSF1 RBBP8 ST14 SLC24A3 ANXA9 KLF4 HOMER2 HMGCS2 PRKAR2B LARGE1 BAG1 CDC20 NRIP1 DNAJC12 METTL3 KLK10 DLG5 PDLIM3 CELSR2 SLC22A5 ASCL1 AGR2 ST6GALNAC2 RET ITPK1 FDFT1 MAPT TOP2A DHCR7 ZFP36 SLC7A5 CD44 IL6ST DYNLT3 MAPK13 ASS1 XBP1 MDK NAB2 PKP3 CKB AREG MOCS2 CPE CACNA2D2 NPY1R DCXR TFF1 CCND1 KCNK5 SIAH2 HR PRSS23 PLAC1 MYOF LSR OLFM1 SCARB1 KIF20A TPSAB1 GINS2 STIL IL17RB S100A9 PRLR

Column: Table2.XLSX-Additional_File_Table_S2_50_Hal-Unnamed_15
Caption: Click here for additional data file
Genes (100): HERC3 APPBP2 INSIG1 ELOVL5 PDLIM5 NKX3-1 STK39 TNFAIP8 SAT1 MAP7 SMS AKAP12 HPGD IQGAP2 LMAN1 SELENOP MERTK UBE2I HMGCR TPD52 ZMIZ1 STEAP4 RRP12 VAPA ACSL3 AZGP1 IDI1 MYL12A INPP4B PA2G4 CENPN DBI UAP1 ZBTB10 ELL2 MAF AKT1 RPS6KA3 DHCR24 PTPN21 SRP19 ALDH1A3 XRCC5 BMPR1B FKBP5 HMGCS1 NDRG1 CDK6 CAMKK2 GPD1L ANKH ADRM1 GUCY1A1 UBE2J1 ITGAV SLC38A2 KRT8 SLC26A2 NCOA4 ADAMTS1 TMEM50A SPCS3 FADS1 HSD17B14 CCND1 PGM3 GNAI3 B2M GSR KLK2 B4GALT1 TMPRSS2 KLK3 SRF MAK SCD CDC14B PLPP1 SEC24D ARID5B SORD PTK2B ACTN1 NGLY1 PMEPA1 XRCC6 ELK4 PIAS1 RAB4A LIFR DNAJB9 SPDEF SGK1 CCND3 ABHD2 KRT19 HOMER2 ABCC4 TSC22D1 H1-0

Column: Table2.XLSX-Additional_File_Table_S2_50_Hal-Unnamed_16
Caption: Click here for additional data file
Genes (200): EPHB3 SIRT2 TPM2 TPD52L1 PPFIA4 ERBB3 SPHK1 ANKRD2 HRC AEBP1 MYL4 MEF2A COL1A1 MEF2D FHL1 ACHE PDE4DIP CASQ1 BAG1 CTF1 ITGB1 CAV3 FOXO4 NAV2 FDPS PICK1 PLXNB2 RIT1 TNNT1 GJA5 CRYAB CNN3 COL15A1 TCAP CHRNA1 AK1 SH2B1 APLNR MYH4 ITGB4 TNNT3 MYL6B SCD MYO1C MYOM1 SVIL MYOG PTP4A3 WWTR1 EIF4A2 COL4A2 SYNGR2 TNNT2 IFRD1 SLN MYL2 ABLIM1 MAPRE3 CHRNB1 MYH7 SH3BGR CKB OCEL1 PGAM2 ATP2A1 CDKN1A CKM COX6A2 SPTAN1 ATP6AP1 MYH9 CD36 ACTA1 ENO3 MYH3 BDKRB2 CASQ2 RB1 DAPK2 SLC6A8 ITGB5 FXYD1 MYH1 PYGM BIN1 SPARC TSC2 GPX3 IGFBP7 MYBPH GAA IGFBP3 SPEG MYOZ1 DENND2B SGCG IGF1 CACNA1H TEAD4 CDH13 PVALB GSN MYH8 LPIN1 KCNH1 SCHIP1 SSPN NOTCH1 PKIA KLF5 MYF6 EFS CKMT2 ACTN3 TAGLN AGRN FLII MYL7 TNNC1 PPP1R3C REEP1 MYL3 KCNH2 PC SOD3 MYH11 GNAO1 DTNA SORBS1 MYLK DMD FKBP1B TGFB1 SMTN BHLHE40 TPM3 NQO1 MRAS SPDEF KIFC3 AGL CACNG1 MYH2 MEF2C MYL1 PDLIM7 DMPK CFD MAPK12 MYL11 ITGA7 MB CAMK2B RYR1 CHRNG MYOM2 COL6A3 LDB3 PSEN2 PTGIS GADD45B HSPB2 FABP3 SGCD GABARAPL2 HSPB8 FST ADAM12 COL3A1 TNNI1 SGCA PRNP CSRP3 COL6A2 ACSL1 MYBPC3 SORBS3 NCAM1 PFKM ADCY9 LSP1 VIPR1 STC2 CRAT AKT2 LARGE1 HDAC5 APOD FGF2 HBEGF TNNC2 DES CLU APP TNNI2 ACTN2 NOS1 ACTC1 LAMA2 COX7A1

Column: Table2.XLSX-Additional_File_Table_S2_50_Hal-Unnamed_17
Caption: Click here for additional data file
Genes (96): BNIP3 COPB1 DOP1A CLTA PPT1 VPS4B SCAMP1 CD63 KIF1B AP2B1 DST ARF1 COPE CLTC SEC24D STX12 MON2 TSPAN8 ERGIC3 ARFGAP3 EGFR SCRN1 ADAM10 AP1G1 GNAS VAMP3 ARFIP1 SCAMP3 TMED10 YKT6 RAB5A CLCN3 VAMP7 RAB2A CAV2 RAB14 GALC GOLGA4 OCRL IGF2R LMAN1 KRT18 VAMP4 TPD52 AP3S1 SGMS1 ARFGEF2 VPS45 SSPN TMX1 ATP6V1B1 GBF1 MAPK1 CTSC SOD1 COG2 TOM1L1 RAB9A NAPA ZW10 ATP1A1 ARFGEF1 YIPF6 RER1 AP3B1 STX16 ABCA1 PAM TSG101 RPS6KA3 STAM STX7 ATP6V1H ICA1 SH3GL2 ARCN1 SEC22B GOSR2 RAB22A ANP32E CLN5 GLA AP2S1 SNAP23 M6PR NAPG DNM1L SEC31A USO1 LAMP2 TMED2 SNX2 ATP7A AP2M1 BET1 COPB2

Column: Table2.XLSX-Additional_File_Table_S2_50_Hal-Unnamed_18
Caption: Click here for additional data file
Genes (97): TRIM21 C1S RTP4 SLC25A28 STAT2 CD74 PROCR CD47 IFIT3 CMPK2 IFI44 HERC6 ADAR GMPR ISG20 RIPK2 GBP2 LAMP3 PLSCR1 IFITM3 IL7 NUB1 USP18 IRF9 BATF2 PARP14 SAMD9 PSME2 ELF1 NCOA7 EIF2AK2 IRF2 LAP3 WARS1 PSME1 BST2 UBE2L6 GBP4 MX1 IFITM2 IRF7 IRF1 TRIM5 ISG15 RNF31 PNPT1 IFIT2 LPAR6 SP110 IFITM1 OAS1 LY6E IFI30 PARP12 CMTR1 UBA7 PARP9 CXCL11 IL4R TRIM14 TENT5A LGALS3BP DHX58 TRAFD1 TRIM25 PSMA3 CASP8 PSMB9 IFIH1 IFI35 IL15 HELZ2 IFI44L SELL TXNIP OGFR SAMD9L DDX60 MVB12A CSF1 TDRD7 EPSTI1 CNP HLA-C OASL TMEM140 RSAD2 NMI CXCL10 IFI27 TRIM26 CASP1 CCRL2 MOV10 PSMB8 TAP1 B2M

Column: Table2.XLSX-Additional_File_Table_S2_50_Hal-Unnamed_19
Caption: Click here for additional data file
Genes (200): ISG15 HLA-A MT2A GBP6 C1R IRF7 WARS1 IRF2 PSME2 APOL6 TRIM25 OGFR ADAR TNFSF10 IRF5 STAT3 SOD2 CASP4 IRF4 CMKLR1 CMPK2 LAP3 TMT1B ZBP1 CXCL10 GPR18 PSME1 CFH SERPING1 IL10RA PELI1 IL2RB FCGR1A ARL4A ISOC1 BATF2 TNFAIP6 IFITM3 RNF213 SLC25A28 RNF31 PLSCR1 TNFAIP2 RSAD2 CASP1 PSMB9 MX1 VAMP5 RBCK1 PSMA3 PML IFIT2 PARP14 PLA2G4A USP18 STAT1 CXCL11 LYSMD2 KLRK1 IL7 RAPGEF6 PSMB8 JAK2 NFKBIA SOCS3 DHX58 NFKB1 PSMB10 CD38 NMI PTPN6 XAF1 ZNFX1 SAMHD1 CD40 EPSTI1 VCAM1 NUP93 PFKP MYD88 CD69 PIM1 AUTS2 HLA-DQA1 CCL7 IFITM2 IFI35 HLA-DRB1 CASP7 TXNIP IFI27 TNFAIP3 SELP GZMA IL15 RIPK1 TAP1 OASL CIITA OAS3 IRF8 SRI LATS2 GBP4 TRIM21 RTP4 GCH1 IFIT3 ST8SIA4 TOR1B SOCS1 MX2 HLA-G MARCHF1 TRAFD1 C1S IDO1 FAS P2RY14 UPP1 UBE2L6 CD74 EIF2AK2 PDE4B IFI44 BPGM IFNAR2 IRF1 TAPBP NCOA3 PARP12 NLRC5 IL15RA PTPN2 HLA-DMA PTPN1 IFIH1 PSMA2 PTGS2 VAMP8 SAMD9L B2M CD86 ISG20 CXCL9 LGALS3BP ITGB7 MVP TRIM14 PNPT1 LCP2 RIGI IL18BP FGL2 CSF2RB NAMPT IFI44L ST3GAL5 CD274 CASP3 FPR1 IFIT1 ICAM1 CCL2 HERC6 CCL5 CFB CASP8 SSPN HLA-B RIPK2 PNP IL6 EIF4E3 MTHFD2 CDKN1A PSMB2 LY6E BST2 TDRD7 SPPL2A XCL1 CMTR1 HIF1A ARID5B STAT2 HELZ2 SECTM1 SLAMF7 BANK1 IFI30 SP110 IL4R TRIM26 BTG1 NOD1 IRF9 DDX60 STAT4 OAS2

Column: Table2.XLSX-Additional_File_Table_S2_50_Hal-Unnamed_20
Caption: Click here for additional data file
Genes (200): CD99 ADAM15 VCL CTNND1 LDLRAP1 MPZL2 VWF ADAM9 PECAM1 PARVA EXOC4 CDH4 SLIT2 FSCN1 ICAM5 ACTB COL17A1 KCNH2 MMP9 MVD EGFR ITGA10 LAYN RHOF CRAT MAPK14 THBS3 CLDN11 AKT3 LAMC2 CNN2 TGFBI CDH11 SRC SIRPA STX4 VASP ACTN3 AMH ITGA9 CDSN SDC3 PTK2 JUP TRO INPPL1 CDH6 ACTA1 IRS1 NRAP PIK3R3 PALS1 CNTN1 MYL12B CD34 ACTN1 TAOK2 NECTIN2 SYMPK TMEM8B TNFRSF11B CRB3 ITGB4 NEXN CDH8 EVL SGCE FLNC PFN1 CADM2 CLDN19 GAMT FYB1 ZYX VCAN TSC1 MAPK13 THY1 LAMB3 NF2 RSU1 CD86 LAMA3 ADAMTS5 DSC1 ARPC2 VAV2 EPB41L2 ICAM1 MAPK11 CD276 ACTC1 PTPRC PARD6G LIMA1 GRB7 ITGA3 AMIGO1 BAIAP2 TSPAN4 ICAM2 COL16A1 CLDN6 WASL CLDN15 ADAM23 RASA1 IKBKG GTF2F1 NRXN2 MMP2 NHERF4 DSC3 TUBG1 MPZL1 MSN SHC1 RRAS PLCG1 CERCAM SKAP2 ITGB1 CDH15 SHROOM2 ACTN2 KRT31 NLGN3 CALB2 CX3CL1 MADCAM1 AKT2 NRTN JAM3 PPP2R2C ARHGEF6 MYH10 SORBS3 ITGA2 GNAI1 INSIG1 RAC2 ICAM4 MYL9 CD274 CLDN14 AMIGO2 FBN1 BMP1 PCDH1 ACTN4 ADRA1B NFASC TJP1 CLDN8 DMP1 COL9A1 PIK3CB HADH CLDN5 TRAF1 DLG1 CTNNA1 NECTIN1 CDH1 NECTIN3 ATP1A3 SYK CLDN18 CD209 HRAS PKD1 NF1 SLC30A3 YWHAH PBX2 WNK4 NLGN2 ACTG1 GNAI2 PTEN CDH3 VCAM1 CDK8 MDK MAP4K2 B4GALT1 ALOX15B CLDN7 NEGR1 CADM3 CLDN4 TIAL1 NECTIN4 CLDN9 DHX16 SPEG MYH9 CAP1 ACTG2 MAP3K20

Column: Table2.XLSX-Additional_File_Table_S2_50_Hal-Unnamed_21
Caption: Click here for additional data file
Genes (44): RTN4RL1 SHROOM2 AFAP1L2 CRYBG1 RHCG CX3CL1 PKHD1 MAL HSPB1 FLOT2 EFNA5 IL2RG CROCC PCSK9 LYN GATA3 NTNG1 SCUBE1 LYPD3 TMEM8B NCOA6 ATP6V0A4 SRPX ADAM10 AKAP7 B4GALT1 MDGA1 EPHB4 DCBLD2 SLC22A12 PLAUR CD160 SULF2 BRCA1 APP IL2RB ADIPOR2 GHRL GAS1 SLC34A3 GSTM3 THY1 SLC2A4 ATP8B1

Column: Table2.XLSX-Additional_File_Table_S2_50_Hal-Unnamed_22
Caption: Click here for additional data file
Genes (36): TLE3 SCG2 ACHE OPHN1 NRCAM PTCH1 AMOT NF1 NRP1 ETS2 L1CAM CELSR1 UNC5C RASA1 CNTFR DPYSL2 VEGFA NKX6-1 ADGRG1 LDB1 SLIT1 HEY1 NRP2 MYH9 CDK6 GLI1 CRMP1 RTN1 CDK5R1 TLE1 SHH PML VLDLR PLG HEY2 THY1

Column: Table2.XLSX-Additional_File_Table_S2_50_Hal-Unnamed_23
Caption: Click here for additional data file
Genes (200): KLKB1 CASP5 OLR1 MMP8 LCP2 APOBEC3F PRKCD MMP12 SPOCK2 CD36 CSRP1 FN1 LTA4H PFN1 CEBPB ACTN2 C4BPB TFPI2 LGALS3 PCSK9 CASP7 DUSP5 DYRK2 DOCK9 USP15 RNF4 ITIH1 APOA4 GP1BA C1R ADRA2B CASP1 RASGRP1 PLAT SERPINE1 S100A13 GPD2 SCG3 C2 CTSC PSEN1 ITGAM GNAI3 F8 KCNIP3 SIRT6 PHEX CR1 RABIF SERPINC1 LCK APOBEC3G BRPF3 GZMB TIMP1 CALM3 PLEK LAP3 LYN C9 GNB4 TNFAIP3 CPQ STX4 PSMB9 USP8 CTSH IRF7 MT3 CD55 C1QC HNF4A CCL5 COL4A2 CFB GZMK CXCL1 CTSD LGMN CASP3 PLA2G7 GNB2 PLSCR1 GATA3 USP16 F2 USP14 PPP4C GCA MSRB1 CDK5R1 WAS CDA RBSN CDH13 DUSP6 SERPING1 KYNU GNGT2 CASP9 PLA2G4A CR2 AKAP10 DGKG F7 F5 TMPRSS6 S100A9 SERPINB2 ZEB1 CTSO ERAP2 CP JAK2 IRF1 FCER1G CLU FDX1 PIM1 FYN GP9 LIPA ZFPM2 SERPINA1 GNG2 PLG CTSB TIMP2 CD46 ANXA5 KCNIP2 PIK3CG SRC C1S HSPA1A PRSS3 MAFF EHD1 ADAM9 C1QA S100A12 CPM PRDM4 GNAI2 NOTCH4 ANG KLK1 CA2 CALM1 F3 PPP2CB CD40LG ATOX1 ME1 CASP10 RCE1 CTSV GRB2 PDP1 VCPIP1 DOCK4 PIK3R5 MMP13 CTSS C3 DOCK10 DGKH IRF2 APOC1 KIF2A PRCP IL6 PREP LTF PIK3CA FCN1 PLAUR MMP15 LAMP2 LRP1 CASP4 CBLB CTSL RHOG GZMA XPNPEP1 HPCAL4 RAF1 MMP14 CD59 PCLO PDGFB HSPA5 CFH GMFB F10 DPP4 L3MBTL4 SH2B3 PRSS36

Column: Table2.XLSX-Additional_File_Table_S2_50_Hal-Unnamed_24
Caption: Click here for additional data file
Genes (113): IARS1 HYOU1 ERN1 SLC7A5 CKS1B TARS1 EIF4G1 SPCS3 TUBB2A DDX10 NHP2 EDC4 VEGFA CNOT4 PSAT1 DDIT4 CNOT6 STC2 PAIP1 TATDN2 PREB SLC1A4 CHAC1 CXXC1 FKBP14 DKC1 YWHAZ IFIT1 BANF1 DCP2 EXOSC4 PDIA5 DNAJB9 MTHFD2 CEBPB SPCS1 PDIA6 ATP6V0D1 SEC31A EIF4EBP1 SERP1 XPOT SLC30A5 WFS1 GOSR2 EEF2 BAG3 RPS14 NOP56 NPM1 SHC1 KIF5B CALR NFYA MTREX SDAD1 DNAJC3 EXOC2 EIF4A2 TSPYL2 ASNS EXOSC5 RRP9 EIF4A3 CNOT2 DNAJA4 SSR1 EXOSC2 POP4 LSM1 CCL2 PARN YIF1A EIF4A1 ATF4 EIF4E EXOSC10 GEMIN4 DCP1A SRPRA KDELR3 ERO1A EXOSC1 EIF2S1 ATF3 ALDH18A1 HSP90B1 LSM4 HERPUD1 SKIC3 XBP1 NABP1 ATF6 SEC11A WIPI1 CEBPG HSPA9 ARFGAP1 SRPRB ZBTB17 EIF2AK3 IMP3 IGFBP1 KHSRP NFYB EDEM1 HSPA5 DCTN1 H2AX NOP14 EXOSC9 NOLC1 FUS

Column: Table2.XLSX-Additional_File_Table_S2_50_Hal-Unnamed_25
Caption: Click here for additional data file
Genes (105): ADCY2 PLCG1 RALB PIKFYVE MAPK8 PPP1CA PIK3R3 TRAF2 SMAD2 TRIB3 PTEN TNFRSF1A CXCR4 PAK4 ACACA CALR MAP2K3 FGF22 SFN HSP90B1 MAPK9 LCK PLA2G12A SQSTM1 PRKAR2A AKT1 E2F1 PPP2R1B PLCB1 MAPK1 PITX2 CDKN1B RPTOR DAPP1 ARPC3 MAPK10 NCK1 GRK2 NOD1 TBK1 DUSP3 RPS6KA3 IL4 MAP2K6 PIN1 CDK2 PDK1 STAT2 ECSIT MAP3K7 UBE2N AP2M1 CFL1 RIT1 ARF1 MYD88 TIAM1 CDKN1A AKT1S1 RPS6KA1 RIPK1 CAB39 EIF4E EGFR IRAK4 RAC1 CAMK4 CSNK2B PRKCB UBE2D3 FGF6 NFKBIB SLC2A1 HRAS TSC2 MKNK1 SLA RAF1 IL2RG MAPKAP1 PRKAA2 FGF17 THEM4 ARHGDIA ITPR2 ACTR2 PRKAG1 PFN1 CDK4 MKNK2 CAB39L YWHAB ACTR3 FASLG GNA14 CLTC DDIT3 GNGT1 VAV3 NGF GRB2 PTPN11 ATF1 GSK3B CDK1

Column: Table2.XLSX-Additional_File_Table_S2_50_Hal-Unnamed_26
Caption: Click here for additional data file
Genes (200): RDH11 ERO1A ACSL3 CALR PSAT1 SLC2A1 SHMT2 VLDLR ARPC5L ME1 BUB1 TFRC PITPNB PFKL CORO1A TOMM40 ADD3 GPI PSMB5 ACACA POLR3G IDH1 SLC2A3 PNP ATP6V1D SLA NUPR1 RAB1A SORD ACTR2 USO1 DAPP1 UBE2D3 TXNRD1 ADIPOR2 GOT1 ELOVL5 STC1 SC5D PPP1R15A SEC11A TPI1 PIK3R3 IGFBP5 NFYC LDHA PGK1 CDC25A RRM2 EDEM1 AURKA FADS1 CDKN1A GSK3B MLLT11 NMT1 MCM2 MTHFD2 SLC37A4 CACYBP NIBAN1 PLOD2 CXCR4 UNG CCNF RRP9 GSR ASNS SERPINH1 SYTL2 ATP5MC1 PSMG1 HMGCR GTF2H1 SQSTM1 HMBS LGMN MAP2K3 STARD4 EEF1E1 SDF2L1 NUP205 QDPR HSPA4 DDX39A PSMD14 GMPS NHERF1 SLC1A5 LDLR BHLHE40 LTA4H PNO1 MCM4 UCHL5 DHFR ALDOA ACTR3 NFIL3 G6PD WARS1 TMEM97 CYB5B PPIA HSPA5 PSMD12 TUBA4A DHCR7 GCLC IDI1 PSMC6 CANX BTG2 CTSC TM7SF2 CD9 MTHFD2L ATP2A2 GGA2 PPA1 NAMPT PSMA3 HSPD1 SQLE FKBP2 PSMD13 EGLN3 CFP PHGDH YKT6 SLC7A5 PSMC2 HPRT1 GAPDH SLC6A6 SCD UFM1 PSME3 NUFIP1 FGL2 PSMC4 IMMT ABCF2 M6PR CYP51A1 ACLY IFI30 TBK1 HSP90B1 STIP1 HK2 EPRS1 INSIG1 TUBG1 PDAP1 AK4 DDIT4 DHCR24 P4HA1 PGM1 TCEA1 RIT1 SSR1 TRIB3 SERP1 PDK1 NFKBIB CCNG1 EIF2S2 CTH PSMA4 GLA DDIT3 SLC7A11 ETF1 FDXR ITGB2 GBE1 PSPH IFRD1 HSPE1 SLC1A4 XBP1 RPA1 FADS2 SRD5A1 CCT6A BCAT1 RPN1 ENO1 TES HSPA9 EBP COPS5 ELOVL6 GLRX PRDX1 SKAP2 HMGCS1 PLK1

Column: Table2.XLSX-Additional_File_Table_S2_50_Hal-Unnamed_27
Caption: Click here for additional data file
Genes (200): NCAPD2 MELK CDK1 RRM2 SRSF2 EXOSC8 NUDT21 MSH2 H2AZ1 SMC1A TP53 GINS3 TRIP13 RFC3 LBR SPC24 DDX39A PCNA JPT1 RAN MCM4 TIPIN NUP107 E2F8 EZH2 TRA2B CHEK1 CKS1B MCM2 WDR90 NAP1L1 ILF3 CKS2 SHMT1 PNN CDKN3 HMGB3 RAD1 RANBP1 DSCC1 POLE LIG1 CDK4 MCM6 MCM7 DEPDC1 CDKN1A CDC25A ASF1B RAD51C CTPS1 SMC3 DUT NUP205 PAN2 XRCC6 CDC25B RPA2 SPC25 KIF18B NAA38 AURKA KIF4A LYAR TFRC ANP32E MCM3 RBBP7 CDCA3 PRDX4 MTHFD2 DNMT1 RPA1 ATAD2 USP1 BUB1B NME1 MXD3 MLH1 PTTG1 DCTPP1 POLD2 SRSF1 STAG1 AURKB CDKN2A FASTKD4 PLK1 CTCF RPA3 POP7 GSPT1 RAD50 MYBL2 PHF5A XPO1 CBX5 TOP2A PSIP1 POLE4 TUBB BIRC5 RFC2 CNOT9 PLK4 CIT MCM5 CDKN2C UBR7 ASF1A PRPS1 POLD3 CDKN1B HMGB2 SUV39H1 CENPE HELLS TACC3 DIAPH3 MYC MAD2L1 KIF2C TCF19 CCP110 CDCA8 EED CCNB2 BRCA2 UBE2S ING3 GINS4 UNG PMS2 NBN LUC7L3 SMC4 STMN1 PRKDC SMC6 BARD1 DONSON RACGAP1 TMPO DLGAP5 RAD21 RNASEH2A ZW10 PRIM2 NUP153 PDS5B HMGA1 H2AX KPNA2 SLBP PAICS RFC1 SNRPB NOLC1 BRCA1 DCK ORC2 HUS1 SPAG5 KIF22 GINS1 NASP CCNE1 PPP1R8 MMS22L AK2 DEK UBE2T MKI67 CHEK2 POLA2 IPO7 TK1 CSE1L PSMC3IP PA2G4 SSRP1 CENPM ESPL1 SYNCRIP RAD51AP1 TUBG1 HNRNPD ORC6 LMNB1 PPM1D HMMR NOP56 WEE1 TIMELESS BRMS1L MRE11 POLD1 CDC20 EIF2S1 DCLRE1B
